Paper: PMC9247748
Source: Rummagene, which extracts columns of genes from supplementary tables. Genes are given as human symbols even where the study used another organism, and not in the table's order.

Column: mmc2.xlsx-Sheet1-Unnamed_1
Caption: Multimedia component 2
Genes (7): TUBB3 NES SLC32A1 DLG4 MAP2 GFAP PAX6

Column: mmc5.xlsx-Pearson_correlation_RNA-seq_PCR-Supplementary_table_4_Correlation_between_qPCR_and_RNA-seq_log2FC_values_of_a_selection_of_genes_in_response_to_compound_exposure
Caption: Multimedia component 5
Genes (8): TUBB3 SYNPR NES SLC17A6 SLC32A1 DLG4 GFAP MAP2

Column: mmc3.xlsx-Sheet1-Unnamed_1
Caption: Multimedia component 3
Genes (10): HPRT1 SYNPR SLC17A6 NES GFAP MAP2 SLC32A1 DLG4 GUSB TUBB3
